Gene lists read by software from the paper's tables and supplementary files (Rummagene). Names were converted to human gene symbols, whatever the organism studied; row order is not kept.

Genes (5): BAG6, C6orf47, CLIC1, GPANK1, PRB3
Column: GJHS-5-57.nxml--Position
Caption: of one of the participants or at the NGO office due to logistic reasons (**Table 1**)  Characteristics of the focus-group participants, number of participants and venue for focus group discussionsG1G2G3G4G5G6

Paper: PMC4776849
